Source: Rummagene, which extracts columns of genes from supplementary tables. Genes are given as human symbols even where the study used another organism, and not in the table's order.

Genes (1764): A2M, AADAC, ABCA10, ABCA3, ABCA6, ABCA8, ABCC2, ABCC4, ABCC9, ABCD2, ABI3, ABI3BP, ABTB3, ACAP1, ACE2, ACKR1, ACKR5, ACP3, ACSL1, ACSL4, ACSM5, ACSS1, ACTL6A, ACVR1C, ACVRL1, ADAM33, ADAMDEC1, ADAMTS1, ADAMTS18, ADAMTS3, ADAMTS8, ADAMTSL3, ADAP2, ADCY10, ADCY2, ADCY7, ADCYAP1R1, ADGRA2, ADGRD1, ADGRE1, ADGRE2, ADGRG5, ADGRG6, ADGRL3, ADGRL4, ADH1C, ADM5, ADPRH, ADRB1, AFAP1L1, AGAP2, AGMO, AGPAT4, AGT, AIF1, AIFM3, AIM2, AKAP19, AKAP3, AKAP6, AKR1C1, AKR1C2, AKR1C3, AKT3, ALDH1A1, ALDH1A2, ALDH1L1, ALDH9A1, ALK, ALOX5, ALPK3, ALX4, AMOTL2, AMY2B, ANGPT4, ANGPTL1, ANGPTL2, ANGPTL5, ANGPTL7, ANK2, ANKK1, ANKRD29, ANKRD33B, ANKRD44, ANKRD53, ANP32E, ANTXR2, ANXA1, AOAH, AOC1, AOC2, AOC3, AOX1, APBB1IP, APELA, APOBEC3A, APOBEC3G, APOE, APOL1, APOL3, APTX, AQP1, AQP7, AQP9, ARAP3, ARF1, ARHGAP15, ARHGAP20, ARHGAP24, ARHGAP25, ARHGAP30, ARHGAP32, ARHGAP4, ARHGAP45, ARHGAP6, ARHGAP9, ARHGEF10, ARHGEF40, ARL4C, ARL6IP1, ARPC5, ARPP21, ARRDC3, ARRDC5, ART3, ARV1, ASB2, ASGR2, ASIC4, ATF3, ATG3, ATP10D, ATP11B, ATP5F1E, ATP5MG, ATP6V1E1, ATP8B2, AVPR2, AXL, AZIN2, B3GNT5, B3GNT9, B4GALT1, BACH2, BANK1, BCAN, BCL11A, BCL2L13, BEND4, BEND5, BFSP1, BHLHE22, BHMT, BHMT2, BICD1, BIN1, BIN2, BLK, BMP2, BMP6, BMPER, BMX, BOC, BRINP3, BROX, BTK, BTLA, BTN2A2, BTN3A1, BTNL8, BTNL9, C10orf105, C10orf90, C11orf21, C11orf87, C14orf180, C16orf54, C19orf67, C1QA, C1QB, C1QBP, C1QC, C1R, C1S, C1orf115, C1orf162, C2, C20orf203, C2CD2, C3AR1, C7, C8orf88, CA4, CACHD1, CACNA1B, CACYBP, CALHM1, CAMK4, CAPN13, CAPN3, CAPN5, CAPN6, CAPSL, CARD11, CARD16, CARD6, CASP1, CASP10, CASQ2, CASS4, CAV1, CAV2, CAVIN2, CCDC102A, CCDC152, CCDC3, CCDC60, CCDC80, CCDC82, CCDC88A, CCL13, CCL14, CCL17, CCL19, CCL21, CCL23, CCL5, CCL8, CCM2L, CCND2, CCR10, CCR2, CCR4, CCR5, CCR8, CCT3, CD101, CD163, CD163L1, CD180, CD19, CD2, CD200R1, CD209, CD226, CD244, CD247, CD27, CD28, CD300E, CD300LB, CD300LF, CD300LG, CD37, CD38, CD3D, CD3E, CD3G, CD4, CD40LG, CD48, CD5, CD52, CD53, CD6, CD7, CD70, CD74, CD79A, CD79B, CD84, CD86, CD8A, CD8B, CD96, CDC42EP3, CDH18, CDH19, CDH5, CDK6, CDKL1, CDKN3, CEACAM4, CEBPA, CELF2, CENPH, CENPM, CEP112, CEP85L, CERS3, CFAP300, CFAP68, CFH, CHAC1, CHCHD4, CHL1, CHMP5, CHRDL1, CHRM1, CHRNA6, CHST2, CIDEA, CIITA, CILP, CKMT2, CKS1B, CLCA4, CLCC1, CLCN4, CLDN10, CLDN2, CLDN5, CLEC10A, CLEC11A, CLEC14A, CLEC17A, CLEC1A, CLEC2B, CLEC4C, CLEC4E, CLEC7A, CLEC9A, CLIC2, CLIC5, CLIP3, CLIP4, CLNK, CLTCL1, CMPK2, CMTM2, CMTM5, CNGA1, CNKSR2, CNR1, CNR2, CNRIP1, CNTFR, CNTNAP3, COL11A2, COL14A1, COL25A1, COL4A3, COL4A4, COLEC11, COLGALT2, COLQ, COMMD9, COP1, COPZ1, COQ5, CORO1A, COX17, COX20, COXFA4L3, CPA1, CPA3, CPEB1, CPED1, CPPED1, CPQ, CPVL, CPXM2, CR1, CREG1, CRHBP, CRISPLD2, CROT, CRTAM, CRYAB, CRYBG3, CRYM, CSDC2, CSF1R, CSF2RB, CSF3, CSGALNACT1, CSMD3, CST7, CTLA4, CTNNA3, CTRL, CTSC, CTSL, CTSS, CTSW, CUBN, CXCL10, CXCL11, CXCL9, CXCR3, CXCR6, CXorf65, CYBB, CYLD, CYP24A1, CYP2U1, CYP39A1, CYP4F3, CYP8B1, CYRIA, CYSTM1, CYTH1, CYTH4, CYTIP, DAAM2, DAB2, DAP3, DAPK1, DARS2, DCLK2, DCT, DDI2, DDO, DDX59, DDX60, DDX60L, DENND2A, DENND2C, DEPP1, DES, DESI1, DIPK2B, DISC1, DLK1, DLX1, DLX3, DLX5, DMAC2, DMD, DMGDH, DMRT2, DNAAF9, DNAH8, DNAJC5B, DNAJC6, DNASE1L3, DNER, DNM3, DOCK11, DOCK2, DOK2, DOK3, DPEP1, DPEP2, DPF3, DPP10, DPP4, DPP6, DPPA4, DPT, DPYSL2, DPYSL4, DRC8, DSCAM, DSE, DST, DUSP1, DUSP22, DVL2, DYNC1I1, DYNLT3, EBF1, EBF3, EBF4, ECM2, ECSCR, EDA, EDARADD, EDN1, EDNRB, EEF1A1, EEF1B2, EEF1G, EGFR, EIF2A, EIF2AK2, EIF2D, EIF3C, EIF3D, EIF3F, EIF3J, EIF4A1, EIF5A, ELK3, ELN, ELOVL5, EMC4, EMC7, EMILIN1, EMILIN2, EMILIN3, ENC1, ENPP2, ENPP4, ENPP5, ENPP6, ENSA, ENTPD1, ENTREP3, EOMES, EPB41L2, EPHA3, EPHB1, EPHB2, EPHB6, EPHX4, EPSTI1, ERG, ERO1B, ERRFI1, ESPNL, ETS1, ETV5, EVI2A, EVI2B, EYA1, EYA2, F3, F5, FABP4, FABP5, FADS1, FAM107A, FAM13C, FAM149A, FAM153A, FAM171A1, FAM180B, FAM181B, FAM20A, FAM3D, FAM78A, FAM89A, FANCD2OS, FAS, FAT4, FBLN2, FBLN5, FBXL7, FBXO39, FCGR2B, FCGR3A, FCGRT, FCN1, FCRL3, FCRL4, FCRL5, FCRL6, FCRLA, FDPS, FERMT3, FFAR4, FGA, FGB, FGF17, FGF18, FGF2, FGF7, FGFBP2, FGG, FGR, FH, FHL1, FIGNL2, FIRRM, FLAD1, FLI1, FMNL2, FMNL3, FMO2, FMO3, FOLR1, FOXC1, FOXD2, FOXD4L4, FOXD4L6, FOXI3, FOXN3, FOXP2, FOXP3, FPR2, FPR3, FREM1, FRMD1, FRMD3, FRMPD4, FSAF1, FUOM, FUT4, FUT7, FUT9, FXYD1, FXYD2, FXYD6, FYB1, FYN, FZD7, G0S2, G6PC2, GAB3, GABRE, GAL3ST4, GALK2, GALNT12, GAPT, GAREM1, GAS7, GATA6, GBA1, GBE1, GBP1, GBP4, GBP5, GBP6, GCH1, GCOM1, GDF10, GDF9, GFI1, GFRA2, GGPS1, GGTA1, GIMAP1, GIMAP2, GIMAP4, GIMAP5, GIMAP6, GIMAP7, GIMAP8, GIPC2, GJC2, GLI1, GLI2, GLIPR1, GLIPR2, GLOD4, GLP2R, GLS, GLYAT, GMFG, GNAI1, GNAL, GNAS, GNG11, GNG2, GNLY, GNPAT, GOLGA8S, GOLPH3L, GON7, GP1BA, GPAT2, GPBAR1, GPIHBP1, GPNMB, GPR12, GPR139, GPR146, GPR15, GPR150, GPR17, GPR171, GPR174, GPR183, GPR34, GPR42, GPR55, GPR65, GPR78, GPR82, GPR88, GPRASP1, GPRIN3, GPSM2, GPX3, GRAP, GRAP2, GREM2, GRIK1, GRIN2B, GRIP2, GSN, GTF2A2, GTSE1, GUCY2C, GYPC, GYPE, GZMA, GZMB, GZMH, GZMK, GZMM, H2AZ1, HABP4, HAND2, HAPLN3, HAVCR2, HAX1, HCK, HCLS1, HCST, HDGF, HDX, HEATR9, HEPACAM, HESX1, HGF, HGFAC, HHEX, HIC1, HIF3A, HKDC1, HMCES, HMCN2, HMGB3, HMGN5, HMMR, HNRNPK, HNRNPL, HOXA1, HOXA13, HOXA4, HOXD1, HOXD3, HPSE, HPSE2, HRCT1, HRH2, HS3ST3B1, HSD11B1, HSD17B11, HSD17B12, HSD17B13, HSD17B8, HSF5, HSPA12A, HSPB2, HSPB7, HTR2B, HTR7, HYCC1, ICAM2, ICOS, ID4, IDO1, IFFO1, IFI16, IFI27, IFI44, IFI44L, IFIT1, IFIT2, IFIT3, IFNG, IGF1, IGF2, IGF2BP2, IGFBP3, IGFBP5, IGFBP7, IGFN1, IGSF10, IGSF6, IHO1, IKZF1, IKZF2, IKZF3, IL10RA, IL12B, IL12RB1, IL15, IL16, IL17RE, IL18BP, IL18R1, IL18RAP, IL1RAPL2, IL2, IL21R, IL22RA1, IL2RA, IL2RG, IL33, IL34, IL5RA, IL6ST, IL7R, ILF2, IMPG2, INAVA, INHBE, INMT, INPP5D, INTS6L, IPCEF1, IRAG2, IRF4, IRF8, ISLR2, ITGA4, ITGAD, ITGAX, ITGB2, ITIH2, ITIH5, ITK, ITPK1, ITPKA, ITPRID1, ITPRID2, IVL, JAKMIP1, JAKMIP2, JAM2, JAML, JAZF1, JDP2, JPH3, JRKL, KANK2, KANK3, KBTBD8, KCMF1, KCNA1, KCNA3, KCNAB2, KCNAB3, KCNC1, KCNH8, KCNIP2, KCNJ16, KCNK10, KCNK7, KCNT2, KCTD16, KHDRBS2, KIAA0040, KIAA0319, KIAA0408, KIAA1755, KIF17, KIF18A, KIF19, KIF26A, KIF9, KIFC3, KIR2DL4, KL, KLF14, KLF2, KLHL13, KLHL29, KLHL31, KLHL33, KLHL6, KLK1, KLK2, KLK3, KLRB1, KLRC1, KLRD1, KLRF1, KLRK1, KNSTRN, KPNA5, KRT4, KRT79, L3MBTL3, LAG3, LAIR1, LAIR2, LAMA2, LAMP3, LAT, LATS2, LAX1, LAYN, LCAT, LCK, LCN10, LCP2, LDB2, LDB3, LEMD1, LGALS12, LGALS4, LGI4, LHFPL2, LHFPL6, LILRA4, LILRA5, LILRB1, LILRB2, LILRB3, LILRB4, LILRB5, LIMS2, LIN7A, LIN7C, LIPC, LIPG, LMO2, LMO4, LMOD1, LOXHD1, LOXL4, LPCAT2, LPL, LRCH2, LRP1, LRRC2, LRRC25, LRRC34, LRRC4B, LRRC70, LRRC8C, LRRD1, LRRK2, LRRN3, LRRN4, LRRN4CL, LRRTM2, LSP1, LTA, LTBP4, LTK, LURAP1, LVRN, LY6H, LY75, LY86, LY9, LY96, LYL1, LYN, LYSMD2, LYSMD4, LYZ, MAF, MAGED4, MAGED4B, MAGEH1, MAL, MALL, MAML2, MAMLD1, MAN1C1, MANSC4, MAP1B, MAP1LC3A, MAP1LC3C, MAP2, MAP3K14, MAP4K1, MAP6, MAP7D3, MAPRE2, MARCKS, MARCO, MAS1L, MATN2, MATN4, MCEMP1, MCF2L2, MCOLN3, MCTP1, MDFIC, MDGA1, MECOM, MED19, MEDAG, MEF2C, MEFV, MEI1, MEIS2, MEMO1, MEOX1, MEOX2, MERTK, METTL15, METTL18, MFAP4, MFNG, MGAT1, MGAT3, MICU3, MID1, MILR1, MIX23, MIXL1, MLKL, MMP12, MMP2, MMP23B, MMP27, MMP3, MMRN2, MNDA, MNX1, MOB3B, MOB3C, MOBP, MPDU1, MPEG1, MPZ, MRAP, MRAP2, MRC1, MRGPRF, MRPL24, MRPL39, MRPS10, MRPS27, MS4A1, MS4A2, MS4A4A, MS4A6A, MSR1, MSTN, MT1M, MT1X, MTCH2, MUC19, MX2, MYH1, MYO1F, MYO1G, MYO7B, MYO9B, MYOC, MYOM2, MYORG, MYPN, MYRIP, MZT1, NABP2, NACA, NAP1L2, NCAM1, NCF1, NCF2, NCF4, NCKAP1L, NCKAP5L, NCOR2, NCR3, NDE1, NDN, NDRG2, NDRG4, NDST3, NDUFA6, NDUFS2, NECAB1, NECTIN3, NEK2, NELL1, NEU4, NEURL3, NEXMIF, NFRKB, NHSL2, NIBAN3, NIPAL1, NKAPL, NKD2, NKG7, NKX2-2, NLE1, NLRC4, NLRC5, NMNAT2, NOD2, NOL4, NOX4, NPC1L1, NPM2, NPR3, NR2F1, NR3C2, NR5A2, NRG1, NRK, NRN1, NRXN1, NRXN2, NSL1, NTAQ1, NTN5, NTPCR, NUGGC, NUP88, NUTM2F, OAS1, OAS2, OLA1, ONECUT2, OPRK1, OR13A1, OR52N4, OSR2, OXER1, OXSM, P2RX1, P2RX7, P2RY1, P2RY6, P2RY8, PABPC5, PACC1, PAG1, PAK3, PALM2AKAP2, PAQR8, PARP15, PARVG, PATL2, PAX7, PBLD, PCDH18, PCDHB10, PCDHB11, PCDHB12, PCDHB13, PCDHB14, PCDHB15, PCDHB16, PCDHB3, PCDHB4, PCDHB7, PCDHB8, PCDHB9, PCDHGA5, PCDHGA6, PCDHGB2, PCDHGB6, PCDHGB7, PCDHGC3, PCNX1, PCOLCE2, PCSK2, PCSK5, PDCD1, PDCD1LG2, PDCD2L, PDE1B, PDE2A, PDE3B, PDE7B, PDE8B, PDGFD, PDGFRA, PDGFRL, PDHB, PDK2, PEAK3, PECAM1, PELI2, PEX11B, PGAM5, PGAP4, PGM5, PHF5A, PHYH, PHYHIP, PI16, PID1, PIGC, PIK3AP1, PIK3CD, PIK3CG, PIK3IP1, PIK3R6, PILRA, PINLYP, PITPNM2, PITPNM3, PIWIL4, PKHD1L1, PKIA, PKP1, PLA2G2D, PLA2G4A, PLA2G7, PLAC8, PLAC9, PLAG1, PLAGL1, PLBD1, PLCB2, PLCG2, PLCL2, PLCXD3, PLD4, PLD5, PLEK, PLEKHA2, PLEKHA5, PLEKHF1, PLEKHG1, PLEKHO2, PLGRKT, PLIN1, PLP1, PLPP7, PLTP, PLXND1, PNLIPRP2, PNOC, PODN, POGLUT3, POLR1E, POMC, POU2AF3, POU2F2, POU6F1, PPARD, PPARGC1A, PPFIA2, PPFIBP1, PPP1R11, PPP1R16B, PPP1R3G, PPP1R8, PPP2R2B, PRAM1, PRC1, PRCC, PRCD, PRDM1, PRDM16, PRDM5, PRDM6, PRDM8, PRELP, PREX2, PRF1, PRG4, PRIM1, PRKAB1, PRKAG1, PRKCA, PRKCB, PRKCQ, PRKD1, PRKD3, PRKN, PROS1, PROX1, PRR33, PRRG3, PRRT4, PRSS12, PSD2, PSMA1, PSMA5, PSMB9, PSRC1, PSTPIP1, PTCH2, PTCHD1, PTGDR2, PTGDS, PTGER2, PTGER4, PTGFR, PTGIR, PTGIS, PTPMT1, PTPN14, PTPN22, PTPN7, PTPRB, PTPRC, PTPRO, PTX3, PURG, PUS3, PVRIG, PYCR2, PYGM, PYHIN1, QKI, RAB44, RAB7B, RABIF, RAMP3, RARRES1, RASA3, RASA4, RASAL3, RASGEF1B, RASGRF1, RASGRP2, RASGRP4, RASSF2, RASSF4, RAVER2, RBM15B, RBM34, RBM8A, RBMS1, RBMS3, RBP4, RBPMS, RCBTB2, RCL1, RCSD1, RD3, RDH5, REC8, RELN, REP15, RFC2, RFTN2, RGCC, RGL1, RGL4, RGMA, RGS13, RGS18, RGS2, RGS7BP, RHEX, RHNO1, RHOJ, RIMBP2, RIN3, RIPOR2, RLN1, RLN2, RNASE1, RNASE6, RNF150, RNF212, RNPEP, ROBO3, ROPN1, ROPN1B, ROPN1L, RORB, RPA1, RPL14, RPL15, RPL29, RPS13, RPS15A, RPS18, RPS25, RPUSD4, RRAD, RRM1, RSAD2, RSL1D1, RSPH4A, RSPO3, RSPO4, RTL5, RTP4, RTP5, RUBCNL, RUMY1, RUMY2, RUNX1T1, RUNX2, RUNX3, RUVBL1, RYR1, S100A7, S100A7A, S100B, S1PR1, S1PR2, S1PR4, SAMD11, SAMD3, SAMD5, SAMD9, SAMD9L, SAMHD1, SAMSN1, SASH3, SATB2, SCAND3, SCARA5, SCARF1, SCARF2, SCCPDH, SCD5, SCG3, SCHIP1, SCIMP, SCML4, SCN11A, SCN2A, SCN3A, SCN3B, SCN7A, SCN9A, SCRG1, SDCBP2, SDHC, SEL1L3, SELENOP, SELPLG, SEMA4D, SEMA6C, SEMA6D, SERPINB9, SERPINI1, SERTAD2, SF3B4, SFRP4, SGCA, SGK2, SGMS2, SH2D1A, SH3KBP1, SHE, SHFL, SHISA2, SHISA9, SIAH3, SIGLEC1, SIGLEC10, SIGLEC16, SIM2, SIRPA, SIRPB2, SIRPG, SIT1, SIX3, SKOR1, SLA, SLA2, SLAIN1, SLAMF1, SLAMF6, SLAMF7, SLAMF8, SLBP, SLC12A4, SLC13A3, SLC15A3, SLC16A7, SLC17A7, SLC17A8, SLC1A3, SLC1A7, SLC22A3, SLC24A3, SLC24A4, SLC25A20, SLC25A27, SLC25A34, SLC25A44, SLC26A8, SLC30A1, SLC31A2, SLC35C1, SLC35D2, SLC37A2, SLC37A4, SLC38A4, SLC39A1, SLC47A1, SLC6A3, SLC7A10, SLC7A3, SLC8A3, SLC9A6, SLC9A9, SLCO1A2, SLCO2B1, SLFN11, SLFN12L, SLIT3, SLITRK2, SMAD9, SMCO4, SMIM10, SMIM3, SNAI3, SNAP29, SNAPIN, SNRPD3, SNTB1, SNX20, SNX21, SOBP, SOD3, SOX17, SOX7, SOX8, SP140, SP9, SPA17, SPAAR, SPARCL1, SPCS1, SPEG, SPIB, SPIN2A, SPINK4, SPMIP4, SPN, SPOCK2, SPRR3, SPRTN, SPRY1, SREBF1, SRGN, SRL, SRPX, SSPN, SSR2, SSRP1, SSTR1, SSTR3, ST3GAL2, ST3GAL5, ST6GALNAC1, ST6GALNAC3, ST6GALNAC5, ST7, ST8SIA4, STAB1, STAC3, STAG3, STAMBPL1, STAR, STARD8, STARD9, STAT1, STAT4, STK32A, STK33, STON1, STXBP3, SUCLG2, SUSD2, SV2B, SVEP1, SVOPL, SYCE1L, SYNE1, SYNE3, SYNM, SYNPO2, SYT11, SYT15, TACR1, TAF12, TAGAP, TAL1, TAMALIN, TARS2, TATDN3, TBC1D10C, TBC1D2B, TBC1D3, TBC1D3C, TBCE, TBX21, TCEAL2, TCF15, TCF4, TCHH, TCL1A, TDRD10, TDRD6, TEC, TENM1, TENM3, TESPA1, TEX30, TFB2M, TFEC, TFPI, TGFBR2, TGM1, TGM5, THBD, THBS4, THEMIS, THEMIS2, THSD7A, THSD7B, THYN1, TIFAB, TIGD7, TIGIT, TIMD4, TIMM8B, TIMP4, TIPRL, TKT, TLDC2, TLE4, TLR1, TLR10, TLR4, TLR7, TLR8, TM6SF1, TMBIM1, TMC8, TMCC3, TMCO1, TMEM100, TMEM119, TMEM130, TMEM131L, TMEM132B, TMEM132C, TMEM150B, TMEM204, TMEM240, TMEM242, TMEM255A, TMEM273, TMEM88, TMEM9, TMPRSS5, TMX2, TNFRSF13B, TNFRSF13C, TNFRSF1B, TNFRSF4, TNFRSF8, TNFSF13B, TNFSF14, TNFSF8, TNMD, TNXB, TOGARAM2, TOLLIP, TOMM20, TOMM22, TOR4A, TOX, TOX2, TPM3, TPM4, TRABD2A, TRAF1, TRAF3IP3, TRAF7, TRAT1, TREML1, TREML2, TRH, TRHDE, TRIAP1, TRIL, TRIM2, TRIM22, TRIM55, TRIM72, TRIM73, TRIM74, TRO, TRPC1, TRPM3, TRPM6, TRPV3, TSG101, TSHZ2, TSNAX, TSPAN11, TSPAN12, TSPAN2, TSPAN32, TSPAN7, TTC24, TTC38, TUFM, TWIST1, TWIST2, TXK, UBA7, UBASH3A, UBASH3B, UBE2Q1, UBE2T, UBL4B, UBQLN4, UBQLNL, UCHL5, UCK2, UFC1, UFD1, UGT2B11, UGT2B7, UGT3A2, UMODL1, UQCRC2, USHBP1, USP2, USP44, UST, VASN, VEGFD, VENTX, VGLL1, VIM, VNN2, VPS72, VSIG4, VSIR, VTN, VWA3B, VWCE, VWDE, VWF, VXN, WAS, WDFY4, WDR41, WFIKKN2, WIPF1, WNT10A, WNT6, WSCD2, WTIP, XAF1, XCL1, XCL2, XCR1, XG, XPNPEP2, XTBD1, XYLT1, YTHDF2, YWHAE, ZAP70, ZBED4, ZBP1, ZBTB44, ZC3H12B, ZC3H12D, ZCCHC24, ZDHHC14, ZEB1, ZEB2, ZNF154, ZNF195, ZNF334, ZNF423, ZNF462, ZNF502, ZNF521, ZNF549, ZNF660, ZNF676, ZNF683, ZNF728, ZNF729, ZNF80, ZNF804A, ZNF831, ZNF846, ZNF99, ZSCAN16
Column: mmc4.xlsx-CRIBvsLumAIDC_mol-subDEgenes-Genes

Genes (543): ABCA4, ABCB10, ABCB11, ABCC10, ABCD1, ABHD11, ABHD15, ABHD16B, ACMSD, ACOT4, ACP2, ACTL8, ACTN4, ADAMTS20, ADAMTSL5, ADGRD2, ADORA2A, AFP, AGBL4, AGT, AGXT2, AIF1L, AKR1C1, ALB, AMER3, ANGPTL7, ANKFN1, ANKMY2, ANKRD13A, ANKRD30B, ANKRD34A, ANXA10, AQP6, ARB2A, ARHGAP36, ARID3C, ARL13A, ARL14EP, ARL6, ARNT2, ARPP21, ARRB2, ASB9, ASCL1, ATP12A, ATP6V1C2, ATP6V1G1, B3GALT5, B3GAT1, B4GALNT2, B4GALNT4, BAIAP2L1, BAIAP2L2, BCHE, BDNF, BEGAIN, BEND5, BEX1, BMP7, BRINP2, BTG2, C10orf67, C12orf56, C19orf47, C4BPB, C6orf118, CA10, CA9, CACNA2D3, CALCR, CALM1, CAPS, CAPSL, CARTPT, CBLN2, CCDC190, CCDC33, CCDC68, CCL28, CCSAP, CD1A, CD207, CDC20B, CDH19, CDHR5, CEP250, CFAP107, CFAP298, CFAP65, CFAP69, CFC1, CGA, CHGA, CHGB, CHN2, CHRNA2, CHRNA9, CHRNB1, CHRNB2, CITED1, CITED2, CLCNKA, CLDN12, CLDN23, CLDN7, CLDN9, CLEC3A, CLIC3, CLUL1, CNKSR3, CNTN5, COCH, COG2, COL4A5, COL4A6, COX6A2, CPA6, CPB1, CPNE2, CRISPLD1, CRYM, CST4, CST5, CST9L, CTNNA2, CTNS, CTSD, CTSE, CXCL13, CXCL14, CXCL8, CYP1A1, CYP24A1, CYP26A1, CYP2A13, CYP2A6, CYP2A7, CYP4F12, CYP4F22, CYP4Z1, DAB1, DACH2, DAPL1, DBNDD1, DCAF12L2, DCAF6, DCD, DCDC2, DDC, DDX50, DELE1, DES, DHRS7B, DIO3, DKK4, DLK1, DLX1, DLX2, DMBT1, DMRTA1, DNAH14, DNAH5, DNAJA2, DNAJB13, DNAJC27, DUSP9, EFHC2, ELANE, EMP2, ENPP3, ENTPD2, ETNPPL, EVX1, FAIM2, FAM177B, FAM81B, FAM86B1, FCER1A, FGA, FGB, FGF10, FGF12, FGG, FGL1, FLOT2, FLT3, FNDC5, FOXN4, FRG2B, FRMD8, FRMPD1, FXYD5, GABRB3, GAD1, GADD45G, GALNTL6, GCA, GCM1, GCNT3, GDF9, GDNF, GDPD3, GKAP1, GLYATL1, GNAS, GP2, GPC3, GPR156, GPR162, GPR37L1, GPR6, GRHL3, GRIA1, GRIK1, GSE1, HABP2, HAPLN2, HDC, HEBP2, HMGCS2, HNF1A, HOATZ, HOXA13, HOXC12, HS6ST2, HSD17B1, HSD17B2, IFITM5, IGFALS, IGSF1, IMPDH1, ING5, INSM1, INSYN2A, IP6K3, ISCA1, ISYNA1, ITIH2, KCNC1, KCNF1, KCNG1, KCNH2, KCNH6, KCNK17, KCNK3, KCNN4, KCNS3, KDM7A, KIAA2012, KIF12, KIZ, KL, KLHDC7B, KLHL1, KLK10, KLK13, KLK14, KPNA2, KRT18, KRT32, KRT6A, KRT6C, KRT7, KRT8, L1CAM, LACRT, LAMP1, LCN1, LHFPL4, LMO1, LMO7, LMOD3, LRATD1, LRRC49, LRRC63, LRRN2, LTF, LY6E, LYPD5, LYZL2, MAB21L4, MAGEA12, MAP3K19, MAT1A, MDH1B, MEAK7, MEI4, MESP1, MESP2, MICB, MKRN1, MMP10, MMP12, MMP15, MMP24, MPHOSPH6, MROH6, MRPS14, MRPS30, MSLN, MT1A, MUC13, MUC2, MUC7, MYBPC1, MYCL, MYO18A, MYO3B, MYOC, NAP1L2, NCCRP1, NDUFB9, NECAB1, NELFCD, NIM1K, NKX2-2, NKX6-2, NLGN4X, NPFFR2, NPPC, NPTX1, NPY2R, NR0B1, NRBP1, NRIP3, NRTN, NSG2, NSMCE2, NTF3, NTS, NUP133, OBP2B, OGDHL, OLFM4, OPRD1, ORM2, OSR2, PAX7, PCDH10, PCDHA5, PCDHA7, PCDHB2, PCDHB8, PCDHGA7, PCP4, PCSK1, PCSK2, PCSK6, PDE10A, PDE8B, PDGFB, PEBP4, PEDS1, PEX5L, PGA4, PGAM2, PGC, PGLYRP2, PI15, PIEZO2, PIP, PIWIL2, PLA2G2A, PLA2G4F, PLAG1, PLCB1, PLEC, PLK3, PLP1, PMAIP1, PNLIPRP2, PON1, POTEC, POTEF, POTEI, PPFIA4, PPM1G, PPP1R1C, PPT1, PRMT8, PSG9, PTCHD3, PTGDR2, PTHLH, PTPRU, PVALB, PXDNL, PXT1, PYDC1, QDPR, R3HCC1L, RAB4A, RAD1, RAG1, RASGRF1, RASSF6, RCC1, RGPD3, RGS16, RGS22, RIIAD1, RIMS1, RNASE2, RNASE4, RNF114, RNF183, RNF223, RPL41, RPS3A, S100A11, S100A7A, S1PR5, SAP18, SATB2, SBSPON, SCG2, SCGN, SCN1A, SCN7A, SCUBE1, SELENOM, SEMA3G, SERHL2, SERPINI1, SEZ6, SEZ6L, SFRP5, SH3GL2, SHH, SHISA7, SHROOM1, SIGMAR1, SLC13A2, SLC16A1, SLC16A13, SLC25A18, SLC25A21, SLC25A48, SLC26A3, SLC27A2, SLC28A3, SLC44A2, SLC4A4, SLC52A1, SLC5A1, SLC5A12, SLC66A3, SLC6A17, SLC6A4, SLC7A11, SLC7A5, SLC9A8, SLITRK6, SMCO3, SMLR1, SNAP25, SNTN, SORCS1, SOX15, SP6, SPEF2, SPRR1B, SPRR3, STMN4, SYCE1, SYNPO2L, SYT15, SYT4, TAF1A, TAFA3, TAL2, TBC1D3E, TBX22, TCEAL1, TCIM, TCL1B, TCN1, TCTN2, TDRD1, TDRD9, TEX38, TFDP3, TH, THEM6, TINCR, TLCD1, TMC3, TMEM145, TMEM229B, TMEM40, TMSB15A, TNFRSF11B, TPH1, TPH2, TPSG1, TRIM62, TRIM72, TRIO, TRPA1, TSGA10IP, TSPAN8, TSPEAR, TTR, TUBA3C, TUBA3D, TUBA4B, TUBB2B, TUBB4A, TYRP1, TYW2, UBE2F, UBE2V1, UCP1, UGT2B11, UGT2B17, UGT2B28, UGT2B4, UNC13A, UPK1B, USP6, VAMP8, VAV2, VEZT, VSTM2A, WBP2NL, WDR49, WDR72, WFDC6, WIF1, WNK2, WNT11, WT1, XAGE1B, XKR7, ZBBX, ZFR2, ZMAT4, ZNF217, ZNF281, ZNF284, ZNF343, ZNF385B, ZNF496
Column: mmc4.xlsx-MCPAPvsLumA_BIDC_mol-subDEgenes-Genes

Genes (373): ABCC11, ACAN, ADAMTS10, ADAMTS19, ADCY5, ADPRHL1, AGTR1, AKR1B10, AKR7A3, ALB, AMER3, ANGPTL7, ANKRD18B, ANKRD31, ANKRD42, ANO3, APC2, APLP1, ARX, ASCL1, ATP1A3, ATP6V1B1, ATP8A2, ATRNL1, BEX1, BHMT, BMPR1B, BPIFA1, BPIFB2, BRINP2, C15orf40, C19orf18, C1QL1, C1orf174, C1orf94, C2CD4C, C5orf63, CACNA1B, CACNA2D2, CACNG6, CACNG8, CAPN8, CATIP, CCDC83, CCN5, CD2AP, CDC20B, CDH7, CEACAM5, CEACAM6, CES3, CFAP47, CFAP92, CGA, CHGA, CHGB, CHRNA9, CHST1, CLEC3A, CLN5, CNTD1, COMP, COX6C, CPB1, CPLX2, CPNE9, CRB3, CRISP3, CRLF1, CRYGS, CSAG1, CSMD1, CSMD3, CST9, CST9L, CYP1A1, CYP4F8, DCD, DCDC1, DHRS2, DISP2, DLX1, DLX5, DLX6, DMBT1, DNAAF1, DNAAF3, DNAAF8, DPP10, DPYSL5, DQX1, ECM1, EEF1A2, EFCC1, ELFN2, ELOA, EPHA7, ERBB2, EXOSC10, EYA4, FAM110C, FAM133A, FAM135B, FAM187A, FAM25A, FAM3B, FAM3D, FGFR3, FMO5, FSIP2, FXYD5, FYN, GABRA3, GAMT, GAS2, GASK1B, GATA4, GCNT3, GDF15, GDPD1, GHDC, GIPR, GLRA3, GOLGA7B, GPATCH1, GPRC5C, GRIA2, GRID2IP, GRIN2C, GTF2F1, HCN2, HEPACAM2, HMX2, HMX3, HOXA13, HOXB5, HOXB6, HOXD9, HS6ST3, HSP90AB1, HUS1B, IGDCC3, IGFALS, IL19, IL2RA, ILDR2, INHA, INSYN2A, IP6K3, IQCH, IRAK3, IRS4, ITIH6, IVL, JPH3, KANK4, KCNB1, KCNB2, KCNC1, KCNH6, KCNJ12, KCNJ3, KCNQ2, KIAA0319, KLHDC7A, KLK4, KLK8, KNDC1, KRT13, KRT222, KRT31, KRT4, KRT6C, KRT75, KRT77, KRT79, LDHD, LDLRAD1, LGALS7B, LGALS9B, LHX1, LIN7A, LRATD1, LRRC23, LRRC26, LRRC36, LRTM2, LSM14A, LY6G6C, MAB21L3, MAEL, MAGEA1, MAGEA10, MAGEA11, MAGEA12, MAGEA2, MAGEA2B, MAGEA3, MAGEA6, MAGEA9, MAGEC2, MALRD1, MCCD1, MKRN2OS, MLC1, MMP24, MNX1, MORN3, MS4A8, MSMB, MSTN, MTX3, MUC2, MYOZ1, MYT1, NAXD, NBPF4, NCAN, NECAP2, NEK5, NELL1, NKAIN4, NPY1R, NR1D1, NR2E3, NSG2, NUDT10, NXPH1, OGDHL, OLFM4, OLIG1, OPCML, P2RX2, PAGE2, PAX1, PAX2, PAX7, PAX8, PCDH11X, PCDH19, PCDH20, PCDHA5, PCDHB6, PCDHB7, PCDHGB2, PCSK2, PCSK4, PDZD4, PDZD7, PENK, PEX5L, PGAM2, PGBDF, PHF21B, PHGR1, PIGP, PITX2, PLA2G7, PLPPR5, PNLDC1, PNMT, PNPLA7, POLR1C, POLR2J3, PPP2R5D, PRMT8, PRTG, PTGES, PTPRH, PTPRN2, PVALB, RASA4B, RASSF9, RBP4, REM2, RGS22, RIMS1, RNF224, ROS1, RTBDN, RUNDC3A, S100A7, SACK1A, SALL3, SCEL, SCGB1D2, SCGB2A2, SCGB3A2, SCN11A, SCUBE3, SDHB, SERHL2, SERPINA6, SEZ6, SEZ6L, SHC2, SHISA2, SLC1A1, SLC1A6, SLC22A15, SLC30A8, SLC4A10, SLC5A11, SLC5A12, SLC5A7, SLC6A4, SLIT1, SMCO3, SMIM31, SPAG17, SPAG6, SPATA6L, SPINK5, SPTBN4, SRCIN1, SRD5A2, SRRM3, SSTR1, ST8SIA4, STPG3, STXBP5L, SYN3, SYNPO2L, SYP, SYT5, SZRD1, TACR3, TAT, TBX10, TCN1, TDRD1, TDRD3, TLCD3B, TLE2, TLE6, TMC3, TMEM132E, TMEM145, TMEM161B, TMEM232, TMEM59L, TMPRSS6, TMPRSS9, TMTC4, TNNI3, TPRG1, TPSG1, TRH, TRIM67, TSNAXIP1, TSPAN1, TSPEAR, UBA2, UGT2B11, UGT2B15, UGT2B4, ULBP2, UPK3A, UPK3B, VCX3A, VRTN, VWA3A, WDR72, WNK4, WSCD1, WSCD2, XG, XPO5, ZDHHC22, ZIC5, ZNF302, ZNF385D, ZNF396
Column: mmc4.xlsx-MEDvsLumB_BLIDC_mol-subDEgenes-Genes

Genes (1096): AAMDC, ABAT, ABCA12, ABCA13, ABCA4, ABHD11, ABLIM3, ABRACL, ABTB3, ACAA2, ACAN, ACOX2, ACR, ACSM3, ACSS3, ACTA1, ACTL8, ACTR10, ACTR3B, ADAM19, ADAM32, ADAMTS15, ADAMTS6, ADCY5, ADGRB3, ADGRF4, ADGRV1, ADM, ADSS1, AFAP1L2, AFF4, AGBL1, AGGF1, AGR2, AGR3, AHNAK, AHNAK2, AIFM2, AJUBA, AKAP6, AKIP1, AKR1B10, ALKBH1, ALOX12, ALX3, ALX4, AMBP, AMD1, AMIGO2, AMY1A, AMY1C, ANKRA2, ANKRD1, ANKRD27, ANKRD52, ANKUB1, ANTXRL, ANXA2, AP3S1, APOBEC3B, APOF, AQP4, ARB2A, AREG, ARHGAP23, ARHGEF2, ARHGEF4, ARL10, ARL15, ARL4C, ARL4D, ARL8A, ARL9, ARRDC3, ARSJ, ART3, ASPHD1, ATG12, ATG14, ATG2B, ATL2, ATOSA, ATP1A4, ATP6V1C2, ATP6V1D, ATPAF1, B3GNT7, BAIAP2L2, BBOF1, BBS4, BCL2L14, BDNF, BDP1, BHLHE40, BICD2, BLCAP, BMERB1, BMP2, BMP4, BNC1, C11orf16, C11orf65, C11orf86, C12orf75, C16orf90, C19orf84, C1orf198, C1orf94, C2CD4D, C4orf51, C5orf15, C6orf136, C6orf15, C8G, C9orf43, CA12, CA3, CA6, CABLES1, CABYR, CACNA1G, CACNA1H, CACNA2D2, CACYBP, CALB2, CALCA, CALM1, CAMK2D, CAMKV, CAPN13, CAPNS2, CAST, CATSPERQ, CAV1, CBLN2, CCDC125, CCDC170, CCDC181, CCDC54, CCDC74A, CCDC85C, CCKBR, CCNH, CCNJ, CD36, CDA, CDH10, CDH13, CDH4, CDH8, CDK19, CEACAM1, CELF4, CELSR2, CEMIP2, CEP170B, CERT1, CFAP20DC, CFAP43, CFAP46, CFAP57, CFAP95, CGA, CGN, CHAD, CHKA, CHMP4C, CHODL, CHRD, CHST4, CHURC1, CIMAP1C, CKM, CLCA2, CLCA4, CLCN4, CLDN10, CLDN3, CLDN4, CLDN6, CLEC18A, CLEC2B, CLEC2L, CLPS, CLPSL1, CLVS2, CMBL, CNIH1, CNTN1, CNTN2, COL17A1, COL5A3, COL7A1, COL9A3, COMMD10, COQ8A, CORO6, COXFA4L2, CPA6, CPEB4, CREG2, CRIP1, CRISP2, CROT, CRTC2, CRYAB, CRYBG2, CSF3, CSN3, CSNK1A1, CSTA, CT45A1, CTAG1A, CTAG1B, CTNND1, CTXN1, CUZD1, CXCL16, CXCL6, CXCR2, CXorf49, CXorf49B, CYB561, CYP26B1, CYP27A1, CYP27B1, CYP2F1, CYP4X1, CYP4Z1, CYSRT1, CYTL1, DAAM1, DAGLA, DAP3, DBNDD1, DBNDD2, DCAF5, DCBLD2, DCD, DCHS2, DDC, DELE1, DENND2C, DESI2, DEUP1, DGAT2, DGKA, DHRS2, DHRS9, DHX29, DIO1, DISP2, DMRT1, DMTN, DNAAF19, DNAH5, DNAH9, DNAJC12, DNAJC18, DNAJC22, DNAL1, DNMBP, DPF1, DPYD, DQX1, DRC3, DRC7, DRC9, DSC1, DSG4, DTWD2, DUS1L, DUSP10, DUSP7, DYDC2, DYM, DYNC1H1, ECEL1, ECHDC3, ECM1, EDARADD, EFCAB11, EFHD2, EFNB1, EGFR, EIF2S1, EIF4B, EIF5, ELAC1, ELF5, ELL2, ELOA2, EN1, ENPP4, ENPP5, EPCAM, EPGN, EPHA2, EPHX3, ERBB4, ERN2, ETS2, ETV3L, ETV6, EVL, EXT1, F2RL1, F3, F7, FAABTP, FAIM, FAM107A, FAM110C, FAM114A2, FAM171A1, FAM174A, FAM187A, FAM222B, FAM241B, FAM3B, FAM3D, FAM90A1, FANCD2OS, FAT2, FBXO38, FBXW10, FBXW11, FCF1, FDCSP, FEM1C, FEZ1, FGD1, FGF21, FGF5, FGFBP1, FIGLA, FIRRM, FITM2, FKBPL, FLG, FLRT1, FLRT2, FLRT3, FMO3, FN3K, FN3KRP, FNTB, FOSL1, FOXA1, FOXA3, FOXD2, FOXI3, FOXK2, FOXN1, FOXP1, FRAT2, FRMD4B, FRMD6, FSCN1, FST, FSTL3, FTHL17, GABRA5, GABRP, GALNT10, GALNT6, GALNT7, GAP43, GARIN5A, GBGT1, GBP6, GCNT2, GCNT4, GDPD2, GDPD5, GFM2, GFRA3, GJA1, GJB2, GJB3, GJB4, GJB5, GLDC, GLI3, GLMP, GLP1R, GLRA2, GM2A, GNA14, GNAI1, GNG12, GPC6, GPER1, GPR153, GPR37L1, GPR83, GPR87, GPRC5B, GPRIN2, GRB14, GRIA1, GRIK1, GRIK2, GSG1L, GSTA1, GSTA2, GTF2A1L, GTF3C6, GTPBP4, GTSF1, GUCY1A2, HAPLN1, HAS2, HAS3, HBEGF, HCAR2, HCAR3, HDAC2, HECW1, HEPHL1, HES2, HIF1A, HIF3A, HMGA2, HMGCR, HMGN4, HOXD8, HPX, HRH1, HSDL2, HSP90AB1, HSPA2, HSPE1, HTN1, HTR2A, HTR7, ID1, IFNL3, IGDCC3, IGFBP6, IGFL1, IGIP, IGSF23, IGSF9B, IL13RA1, IL1A, IL1R2, IL1RAP, IL20, IL20RB, IL33, IL33R, IL34, IL40, IL4R, IL6ST, ILDR1, ILF2, INCA1, INKA1, IP6K3, IQGAP2, IQGAP3, ITGA2, ITGA3, ITGA5, ITIH1, ITIH2, ITPR1, ITPRID1, JADE3, JAG1, JKAMP, JMJD4, JPH1, KATNAL2, KCNAB1, KCND3, KCNE5, KCNH1, KCNJ12, KCNJ15, KCNJ16, KCNN4, KCNQ4, KCTD14, KCTD6, KHDRBS3, KHK, KIAA0319, KIAA0586, KIAA0825, KIF3A, KISS1, KLC1, KLF14, KLF4, KLHDC3, KLHL30, KLHL4, KLK14, KLRG2, KMO, KNDC1, KRABD4, KRT1, KRT10, KRT14, KRT222, KRT38, KRT40, KRT5, KRT6A, KRT6C, KRT79, KRT81, KRT83, KRT86, KRTCAP3, KTN1, LALBA, LAMA3, LAMC2, LARGE2, LARP4B, LCA5L, LCMT2, LDLR, LEAP2, LEO1, LFNG, LGALS8, LGR5, LHX1, LIMA1, LIN37, LLGL2, LOX, LOXL4, LRAT, LRFN4, LRIG1, LRIG3, LRRC14B, LRRFIP1, LRRTM1, LSM2, LUZP2, LVRN, LYRM7, LYSMD3, LZTS3, M1AP, MAB21L1, MAB21L4, MACROD1, MAEL, MAF, MAGEA10, MAGEA4, MAGEA9, MAGEB1, MAGEB4, MAGEC2, MAGOHB, MAN1A2, MAP10, MAP1LC3A, MAP3K20, MAP3K21, MAPK11, MAPKBP1, MARK3, MAT1A, MATN2, MCC, MCCC2, MCRIP1, ME2, MEF2C, MEIG1, MESP1, METTL21A, MFSD6L, MIA3, MIDEAS, MITF, MLC1, MLH3, MLPH, MMP1, MMP10, MMP13, MMP20, MMP28, MNAT1, MOCOS, MOG, MOGAT1, MORN3, MPZ, MRGPRE, MS4A15, MT2A, MTHFD1L, MTPAP, MTX3, MUC16, MUC20, MYBPC1, MYH15, MYO3A, MYOM3, MYOZ1, NAA30, NALCN, NAMPT, NAP1L3, NARF, NAT1, NAXE, NCAM2, NCAN, NCMAP, NDST1, NDUFAF4, NDUFAF7, NECTIN1, NEDD4, NEFH, NEK10, NEK5, NEK9, NEU1, NEURL3, NFE2L3, NIN, NINL, NIT2, NKD1, NLGN3, NLRP9, NMUR1, NOSTRIN, NOXO1, NPHS1, NR1I2, NRDE2, NRXN2, NTNG1, NUAK2, NUBPL, NUDT19, NXPH3, OBP2B, OCA2, ODAM, OLAH, OLFM4, ORM1, ORM2, OSBPL1A, OTOG, OTOS, OTUB2, PADI1, PADI2, PADI3, PADI4, PAGE2, PAH, PAN2, PAPSS1, PCDH7, PCDH8, PCDHA13, PCDHGA5, PCDHGA9, PCDHGB2, PCDHGC3, PCDHGC5, PCNX4, PCP4L1, PCSK9, PCYOX1L, PDCD2L, PDCD5, PDE9A, PDIA2, PDSS1, PEBP1, PFKFB3, PFKFB4, PGF, PGGT1B, PGPEP1L, PGR, PIANP, PIAS2, PIGH, PIK3R1, PIWIL4, PJA2, PKD1, PKD1L2, PKHD1, PKM, PLA2G4E, PLAU, PLCH1, PLCH2, PLEK2, PLEKHB1, PLEKHF2, PLEKHG3, PLEKHG6, PLPP2, PLXDC1, PODXL, POF1B, POLK, POLM, POLR1C, POLR3C, PON1, POU3F1, PPIP5K1, PPP2R2B, PPP2R5E, PRDM1, PRDM10, PRDM16, PRH1, PRIM2, PRKD1, PRKX, PRNP, PRR27, PRSS23, PRSS33, PRSS35, PSAPL1, PSMG2, PTCD2, PTGES3L, PTGFRN, PTHLH, PTP4A2, PTPN18, PUM3, PURA, PXDNL, PXN, PYCR1, PYGL, QTGAL, RAB27B, RAB30, RAB34, RAB40B, RAB42, RAB6C, RABEP1, RAD17, RAD50, RAI2, RAMP1, RAPSN, RARA, RARB, RASD2, RASGEF1C, RBM34, RBP2, RBP7, RCL1, RDH11, REM1, RFX4, RFX7, RGMA, RGMB, RGS10, RGS17, RGS3, RGS9, RGS9BP, RHEB, RHPN2, RIN1, RIOK2, RLBP1, RMC1, RNASE7, RNASET2, RNF145, RNF222, RNFT2, ROPN1L, RPA4, RPF2, RPIA, RPL3L, RPP38, RSPO2, RSU1, RTL9, RXRA, S100A2, S100A7A, S100PBP, SAA4, SACK1A, SAMD10, SAMD9, SAR1B, SAYSD1, SC5D, SCAMP1, SCD, SCGB3A1, SCGB3A2, SCHIP1, SCNM1, SDR9C7, SEC14L2, SEC16A, SEC61G, SEH1L, SELENOP, SEMA3C, SEMA3F, SEMA4B, SERAC1, SERPINB1, SERPINB12, SERPINB13, SERPINB4, SERPINE1, SFN, SFRP5, SFT2D2, SGPP1, SH3BGR, SH3RF2, SHOC1, SIDT1, SIM1, SIRT5, SIX3, SKIC3, SLC10A6, SLC12A4, SLC15A1, SLC15A2, SLC16A6, SLC22A23, SLC25A10, SLC25A19, SLC25A46, SLC26A9, SLC27A3, SLC28A1, SLC29A2, SLC2A1, SLC2A9, SLC30A5, SLC35B2, SLC35D1, SLC35D4, SLC38A2, SLC38A6, SLC39A12, SLC40A1, SLC41A3, SLC44A5, SLC45A4, SLC4A8, SLC52A1, SLC5A11, SLC5A12, SLC5A6, SLC5A8, SLC7A8, SLC9A1, SLC9A3, SLCO1B3, SLK, SMAD5, SMCO4, SMG5, SMIM3, SMIM8, SMPDL3B, SMPX, SMR3B, SMTNL2, SMYD1, SNAI2, SNAPC1, SNCB, SNPH, SOHLH2, SORCS1, SORCS3, SOWAHA, SOX15, SPANXB1, SPATA4, SPDYC, SPIB, SPINK7, SPRR2B, SPRR2G, SPRYD3, SPTLC2, SPTLC3, SRARP, SRD5A3, SREK1, SRFBP1, SRPX, SRRD, SRSF12, SSB, STARD5, STC1, STEAP1, STEAP2, STK17A, STK32B, STK33, STK38, STOM, STON2, STPG4, STRN3, STYK1, SUPV3L1, SUSD6, SVIP, SYNC, SYNGR2, SYNJ2BP, SYT16, SYT9, SYTL5, TAF4B, TAFA2, TAFA3, TARBP1, TBC1D2, TBC1D7, TBC1D9, TBCC, TBX4, TCEAL7, TCF7L1, TDO2, TDRD12, TDRD5, TENM2, TENM3, TEP1, TEX55, TEX9, TFF1, TFF3, TFIP11, TGFB3, TGFBI, TH, THAP2, THBD, THNSL1, THSD4, TIMCC, TIMM23, TIPARP, TLCD1, TLCD4, TLL1, TLL2, TLX1, TM4SF19, TM4SF4, TMC5, TMED7, TMED8, TMEM125, TMEM139, TMEM154, TMEM158, TMEM167A, TMEM232, TMEM45B, TMEM52, TMEM72, TMPRSS11D, TMPRSS12, TMPRSS15, TMPRSS3, TMPRSS6, TMX1, TNC, TNFSF9, TNNC2, TNNI2, TOX2, TP53AIP1, TP53INP1, TP63, TPST2, TRAPPC13, TRERF1, TREX2, TRIM17, TRIM23, TRIM41, TRIM43, TRIM62, TRIM7, TRIM9, TRMT5, TRPA1, TRPM8, TSPAN1, TSPAN33, TSPAN8, TSPYL5, TTC28, TTC36, TTC6, TTC8, TTLL11, TTLL4, TUBA3D, TUBA4A, TUBAL3, TUBB2B, TULP3, UBE2D4, UBE2Q1, UBQLN4, UBR1, UCHL1, UCN2, UFC1, UGCG, UGDH, USP13, USP36, VAV3, VEGFC, VGLL1, VN1R5, VRK2, VRTN, VWC2, VWCE, VXN, WDR36, WDR45B, WDSUB1, WIPF3, WNT3A, WNT5A, WNT7A, XAGE2, XBP1, XK, XYLT2, YIPF5, YPEL2, YTHDC2, ZBED2, ZC2HC1C, ZCCHC10, ZDHHC22, ZFP42, ZFP57, ZFYVE16, ZIC3, ZMIZ2, ZNF175, ZNF22, ZNF232, ZNF280A, ZNF365, ZNF385A, ZNF438, ZNF474, ZNF48, ZNF630, ZNF695, ZSWIM4
Column: mmc4.xlsx-METAvsBLIDC_mol-subDEgenes-Genes

Paper: PMC9028992 (part 2 of 3)
